Gene lists read by software from the paper's tables and supplementary files (Rummagene). Names were converted to human gene symbols, whatever the organism studied; row order is not kept.

Genes (297): ABL1 ABL2 ACVR2A ADAMTS20 ADGRA2 ADGRB3 ADGRL3 AFF1 AFF3 AKAP9 AKT1 AKT2 ALK APC AR ARID1A ARID2 ARNT ASXL1 ATF1 ATM ATR ATRX AURKA AURKB AXL BCL10 BCL11A BCL11B BCL2L2 BCL6 BCR BIRC2 BIRC3 BIRC5 BLNK BRD3 BRIP1 BTK BUB1B CARD11 CBL CCND2 CCNE1 CD79B CDC73 CDH1 CDH11 CDH2 CDH20 CDH5 CDK12 CDK6 CDKN2A CHEK1 CIC CILK1 CMPK1 COL1A1 CRBN CREBBP CRTC1 CSMD3 CTNNA1 CTNNB1 CYP2D6 DAXX DCC DDB2 DDR2 DEK DICER1 DNMT3A DPYD DST EGFR EML4 EP300 EP400 EPHA3 EPHA7 EPHB1 EPHB4 EPHB6 ERBB2 ERBB3 ERBB4 ERCC1 ERCC2 ERCC4 ERCC5 ERG ESR1 ETS1 ETV4 EXT1 EXT2 EZH2 FANCA FANCD2 FANCG FAS FGFR1 FGFR2 FGFR3 FGFR4 FLCN FLT1 FLT3 FLT4 FN1 FOXL2 FOXP1 FOXP4 GATA2 GATA3 GDNF GNA11 GNAS GRM8 GUCY1A2 HIF1A HLF HNF1A HRAS HSP90AA1 HSP90AB1 IDH2 IGF1R IGF2R IKBKB IKBKE IKZF1 IL2 IL6ST IL7R ING4 IRS2 ITGA10 ITGA9 ITGB2 ITGB3 JAK1 JAK2 JAK3 KAT6A KAT6B KDM6A KDR KIT KMT2A KMT2C KNL1 KRAS LAMP1 LIFR LRP1B LTF LTK MAF MAFB MAGI1 MALT1 MAML2 MAP2K2 MAP3K7 MARK1 MARK4 MBD1 MDM2 MDM4 MEN1 MET MLH1 MLLT10 MMP2 MN1 MRE11 MSH2 MSH6 MTOR MTRR MUC1 MUTYH MYCL MYCN MYH11 MYH9 NBN NCOA1 NCOA2 NCOA4 NF1 NF2 NFKB2 NIN NKX2-1 NOTCH1 NOTCH2 NOTCH4 NSD1 NTRK1 NTRK3 NUMA1 NUP214 NUP98 PARP1 PAX3 PAX5 PAX8 PBRM1 PBX1 PDE4DIP PDGFRA PDGFRB PER1 PGAP3 PHOX2B PIK3C2B PIK3CA PIK3CD PIK3CG PIK3R1 PIK3R2 PKHD1 PLAG1 PLCG1 PLEKHG5 PML PMS2 POT1 POU5F1 PRDM1 PRKDC PSIP1 PTCH1 PTEN PTPRD PTPRT RAD50 RALGDS RECQL4 RET RNASEL RNF213 ROS1 RPS6KA2 RRM1 RUNX1 RUNX1T1 SDHA SDHB SETD2 SF3B1 SGK1 SMAD2 SMARCA4 SMARCB1 SMO SOCS1 SOX2 SRC SSX1 STK11 SUFU SYNE1 TAF1 TAF1L TAL1 TCF12 TCF3 TET1 TET2 TGM7 THBS1 TLR4 TNFAIP3 TNFRSF14 TNK2 TP53 TPR TRIM24 TRIM33 TRIP11 TRRAP TSC1 TSC2 TSHR UBR5 USP9X VHL WRN WT1 XPA XPC ZNF384 ZNF521
Column: pone.0106862.s004.xls-PDX-LX107-Gene_ID
Caption: set of variant calls for each sample is included as an excel spreadsheet in **File S1**  Unfiltered variant calls across all samples. (XLS)  Click here for additional data file

Genes (295): ABL1 ABL2 ADAMTS20 ADGRA2 ADGRB3 ADGRL3 AFF1 AFF3 AKAP9 AKT1 AKT2 AKT3 ALK AMER1 APC AR ARID1A ARNT ASXL1 ATF1 ATM ATR ATRX AURKA AURKB AXL BCL10 BCL11A BCL11B BCL2 BCL2L2 BCL6 BCL9 BCR BIRC5 BLM BLNK BMPR1A BRD3 BRIP1 BTK BUB1B CARD11 CBL CCND2 CCNE1 CD79B CDH1 CDH11 CDH2 CDH20 CDH5 CDK12 CDK4 CDK6 CDKN2A CDKN2B CEBPA CHEK1 CIC CMPK1 COL1A1 CRBN CREBBP CRTC1 CSF1R CSMD3 CTNNA1 CYP2D6 DCC DDB2 DDIT3 DDR2 DICER1 DNMT3A DPYD DST EGFR EML4 EP300 EP400 EPHA3 EPHA7 EPHB1 EPHB4 EPHB6 ERBB2 ERBB3 ERBB4 ERCC1 ERCC2 ERCC4 ERCC5 ERG ESR1 ETS1 ETV1 ETV4 EXT1 EZH2 FANCA FANCC FANCD2 FANCG FBXW7 FGFR2 FGFR3 FGFR4 FH FLCN FLT1 FLT3 FLT4 FN1 FOXP1 FZR1 GATA1 GATA2 GATA3 GDNF GNA11 GNAS GRM8 GUCY1A2 HIF1A HLF HNF1A HOOK3 HRAS HSP90AA1 HSP90AB1 IDH1 IGF1R IGF2R IKBKB IKBKE IL21R IL6ST IL7R IRS2 ITGA10 ITGA9 ITGB2 ITGB3 JAK1 JAK2 JAK3 KAT6A KAT6B KDM6A KDR KEAP1 KIT KMT2C KNL1 KRAS LAMP1 LIFR LPP LRP1B LTF LTK MAGEA1 MAGI1 MALT1 MAML2 MAP2K2 MAP3K7 MARK1 MARK4 MBD1 MDM2 MDM4 MEN1 MET MLH1 MLLT10 MMP2 MN1 MRE11 MSH6 MTOR MTR MTRR MUC1 MUTYH MYC MYCL MYH11 MYH9 NBN NCOA1 NCOA2 NCOA4 NF1 NFKB1 NFKB2 NIN NOTCH1 NOTCH2 NOTCH4 NSD1 NTRK1 NTRK3 NUMA1 NUP214 NUP98 PARP1 PAX3 PAX5 PAX8 PBRM1 PDE4DIP PDGFB PDGFRA PDGFRB PER1 PGAP3 PIK3C2B PIK3CA PIK3CB PIK3CD PIK3CG PIK3R1 PIK3R2 PKHD1 PLEKHG5 PML PMS2 POT1 POU5F1 PRDM1 PRKAR1A PRKDC PTCH1 PTPN11 PTPRD PTPRT RAD50 RAF1 RALGDS RB1 RECQL4 REL RET RNASEL RNF213 ROS1 RPS6KA2 RRM1 RUNX1 RUNX1T1 SDHA SDHB SETD2 SGK1 SMO SRC SSX1 STK11 STK36 SUFU SYK SYNE1 TAF1 TAF1L TAL1 TCF3 TET1 TET2 TFE3 TGM7 THBS1 TIMP3 TNFAIP3 TNK2 TP53 TPR TRIM24 TRIM33 TRIP11 TRRAP TSC1 TSC2 TSHR UBR5 USP9X VHL WRN WT1 XPA XPC XPO1 ZNF384 ZNF521
Column: pone.0106862.s004.xls-LX108-Gene_ID
Caption: set of variant calls for each sample is included as an excel spreadsheet in **File S1**  Unfiltered variant calls across all samples. (XLS)  Click here for additional data file

Genes (301): ABL1 ABL2 ADAMTS20 ADGRA2 ADGRB3 ADGRL3 AFF1 AFF3 AKAP9 AKT1 AKT2 AKT3 ALK AMER1 APC AR ARID1A ARNT ASXL1 ATF1 ATM ATR ATRX AURKA AURKB AXL BCL10 BCL11A BCL11B BCL2 BCL2L2 BCL6 BCL9 BCR BIRC3 BIRC5 BLM BLNK BMPR1A BRD3 BRIP1 BTK CARD11 CBL CCND2 CCNE1 CD79B CDH1 CDH2 CDH20 CDH5 CDK12 CDK4 CDK6 CDK8 CDKN2A CDKN2B CHEK1 CIC CMPK1 COL1A1 CRBN CREBBP CRTC1 CSF1R CSMD3 CTNNA1 CTNNB1 CYP2D6 DAXX DCC DDB2 DDIT3 DDR2 DICER1 DNMT3A DPYD DST EGFR EML4 EP300 EP400 EPHA3 EPHA7 EPHB1 EPHB4 EPHB6 ERBB2 ERBB3 ERBB4 ERCC1 ERCC2 ERCC4 ERCC5 ERG ESR1 ETS1 ETV1 ETV4 EXT1 EZH2 FANCA FANCC FANCD2 FANCG FBXW7 FGFR2 FGFR3 FGFR4 FLT1 FLT3 FLT4 FN1 FOXL2 FOXP1 GATA1 GATA2 GDNF GNA11 GNAS GRM8 GUCY1A2 HIF1A HLF HNF1A HOOK3 HSP90AA1 HSP90AB1 IGF1R IGF2R IKBKB IKBKE IL21R IL6ST IL7R ING4 IRS2 ITGA10 ITGA9 ITGB2 ITGB3 JAK1 JAK2 JAK3 KAT6A KAT6B KDM6A KDR KEAP1 KIT KMT2C KNL1 KRAS LAMP1 LIFR LPP LRP1B LTF LTK MAF MAGEA1 MAGI1 MALT1 MAML2 MAP2K2 MAP3K7 MAPK8 MARK1 MARK4 MBD1 MDM2 MDM4 MEN1 MET MLH1 MLLT10 MMP2 MRE11 MSH6 MTOR MTR MTRR MUC1 MUTYH MYC MYCL MYH11 MYH9 NBN NCOA1 NCOA2 NCOA4 NF1 NFKB1 NFKB2 NIN NOTCH1 NOTCH2 NOTCH4 NSD1 NSD2 NTRK1 NTRK3 NUMA1 NUP214 NUP98 PAK3 PARP1 PAX3 PAX5 PAX8 PBRM1 PDE4DIP PDGFB PDGFRA PDGFRB PER1 PGAP3 PHOX2B PIK3C2B PIK3CA PIK3CB PIK3CD PIK3CG PIK3R1 PIK3R2 PKHD1 PLAG1 PLEKHG5 PML PMS2 POT1 POU5F1 PRKAR1A PRKDC PTCH1 PTEN PTPN11 PTPRD PTPRT RAD50 RAF1 RALGDS RB1 RECQL4 REL RET RNASEL RNF213 ROS1 RPS6KA2 RRM1 RUNX1 RUNX1T1 SDHA SDHB SETD2 SF3B1 SGK1 SMARCB1 SMO SOCS1 SOX2 SRC SSX1 STK11 STK36 SUFU SYK SYNE1 TAF1 TAF1L TAL1 TCF3 TET1 TET2 TFE3 TGM7 THBS1 TLX1 TNFAIP3 TNK2 TP53 TPR TRIM24 TRIM33 TRIP11 TRRAP TSC1 TSC2 TSHR UBR5 USP9X WAS WRN WT1 XPA XPC XPO1 ZNF384 ZNF521
Column: pone.0106862.s004.xls-PDX-LX108-Gene_ID
Caption: set of variant calls for each sample is included as an excel spreadsheet in **File S1**  Unfiltered variant calls across all samples. (XLS)  Click here for additional data file

Genes (308): ABL1 ABL2 ACVR2A ADAMTS20 ADGRA2 ADGRB3 ADGRL3 AFF3 AKAP9 AKT1 AKT2 ALK APC AR ARID1A ARID2 ARNT ASXL1 ATF1 ATM ATR ATRX AURKA AURKB AXL BAP1 BCL10 BCL11A BCL2 BCL2L2 BCL6 BCL9 BCR BIRC2 BIRC3 BIRC5 BLM BLNK BMPR1A BRD3 BRIP1 BUB1B CARD11 CBL CCND1 CCND2 CCNE1 CD79B CDC73 CDH1 CDH11 CDH2 CDH20 CDH5 CDK12 CDK4 CDK6 CDK8 CDKN2A CDKN2C CHEK1 CIC CMPK1 COL1A1 CRBN CREBBP CSF1R CSMD3 CYLD CYP2C19 CYP2D6 DAXX DCC DDB2 DDR2 DEK DICER1 DNMT3A DPYD DST EGFR EML4 EP300 EP400 EPHA3 EPHA7 EPHB1 EPHB4 EPHB6 ERBB2 ERBB3 ERBB4 ERCC1 ERCC2 ERCC4 ERCC5 ERG ESR1 ETS1 ETV1 EXT1 EXT2 EZH2 FANCA FANCD2 FANCF FANCG FAS FGFR2 FGFR3 FGFR4 FLCN FLI1 FLT1 FLT3 FLT4 FN1 FOXL2 FOXP1 FOXP4 GATA2 GATA3 GDNF GNA11 GNAS GRM8 GUCY1A2 HIF1A HLF HNF1A HOOK3 HRAS HSP90AA1 HSP90AB1 IDH1 IDH2 IGF1R IGF2R IKBKB IKBKE IL21R IL7R ING4 IRS2 ITGA10 ITGA9 ITGB2 ITGB3 JAK2 JAK3 KAT6A KAT6B KDM6A KDR KIT KMT2C KNL1 KRAS LAMP1 LIFR LPP LRP1B LTF LTK MAF MAGEA1 MAGI1 MALT1 MAP2K2 MAP3K7 MARK1 MARK4 MBD1 MDM2 MDM4 MEN1 MET MLH1 MLLT10 MMP2 MN1 MPL MSH6 MTOR MTR MTRR MUC1 MUTYH MYCL MYH11 MYH9 NBN NCOA1 NCOA2 NCOA4 NF1 NF2 NFKB1 NFKB2 NIN NKX2-1 NOTCH1 NOTCH2 NOTCH4 NRAS NSD1 NTRK1 NTRK3 NUMA1 NUP214 NUP98 PAK3 PARP1 PAX3 PAX5 PAX7 PAX8 PBRM1 PBX1 PDE4DIP PDGFB PDGFRA PDGFRB PER1 PIK3C2B PIK3CA PIK3CD PIK3CG PIK3R1 PIK3R2 PKHD1 PLAG1 PLCG1 PLEKHG5 PML PMS1 PMS2 POT1 PRKDC PTCH1 PTGS2 PTPN11 PTPRD PTPRT RAD50 RALGDS RARA RB1 RECQL4 REL RET RNASEL RNF213 ROS1 RPS6KA2 RRM1 RUNX1 SDHA SDHB SETD2 SF3B1 SGK1 SMAD2 SMARCA4 SMARCB1 SMO SOX11 SRC SSX1 STK11 STK36 SUFU SYK SYNE1 TAF1 TAF1L TAL1 TCF12 TCF7L2 TET1 TET2 TFE3 TGM7 THBS1 TIMP3 TLR4 TLX1 TNFAIP3 TNFRSF14 TNK2 TP53 TPR TRIM24 TRIM33 TRIP11 TRRAP TSC1 TSC2 TSHR UBR5 USP9X VHL WRN XPA XPC XPO1 ZNF384 ZNF521
Column: pone.0106862.s004.xls-LX109-Gene_ID
Caption: set of variant calls for each sample is included as an excel spreadsheet in **File S1**  Unfiltered variant calls across all samples. (XLS)  Click here for additional data file

Genes (334): ABL1 ABL2 ACVR2A ADAMTS20 ADGRA2 ADGRB3 ADGRL3 AFF1 AFF3 AKAP9 AKT1 AKT2 AKT3 ALK AMER1 APC AR ARID1A ARID2 ARNT ASXL1 ATF1 ATM ATR ATRX AURKA AURKB AXL BAP1 BCL10 BCL11A BCL11B BCL2 BCL2L1 BCL2L2 BCL6 BCL9 BCR BIRC5 BLM BLNK BMPR1A BRAF BRD3 BRIP1 BTK BUB1B CARD11 CBL CCND1 CCNE1 CD79B CDH1 CDH11 CDH2 CDH20 CDH5 CDK12 CDK4 CDK6 CDK8 CDKN2A CDKN2C CEBPA CHEK1 CIC CMPK1 COL1A1 CRBN CREBBP CRKL CRTC1 CSF1R CSMD3 CTNNB1 CYLD CYP2C19 CYP2D6 DAXX DCC DDB2 DDR2 DEK DICER1 DNMT3A DPYD DST EGFR EML4 EP300 EP400 EPHA3 EPHA7 EPHB1 EPHB4 EPHB6 ERBB2 ERBB3 ERBB4 ERCC1 ERCC2 ERCC4 ERCC5 ERG ESR1 ETS1 ETV1 ETV4 EXT1 EXT2 EZH2 FANCA FANCD2 FANCF FANCG FAS FBXW7 FGFR1 FGFR2 FGFR3 FGFR4 FLCN FLI1 FLT1 FLT3 FLT4 FN1 FOXL2 FOXO1 FOXP1 FOXP4 GATA2 GATA3 GDNF GNA11 GNAS GRM8 GUCY1A2 HIF1A HLF HNF1A HOOK3 HRAS HSP90AA1 HSP90AB1 IDH1 IDH2 IGF1R IGF2R IKBKB IKBKE IKZF1 IL21R IL7R IRS2 ITGA10 ITGA9 ITGB2 ITGB3 JAK2 JAK3 JUN KAT6A KAT6B KDM5C KDM6A KDR KIT KMT2A KMT2C KNL1 KRAS LAMP1 LIFR LPP LRP1B LTF LTK MAF MAFB MAGEA1 MAGI1 MALT1 MAP2K2 MAP3K7 MAPK8 MARK1 MARK4 MBD1 MDM2 MDM4 MEN1 MET MLH1 MLLT10 MMP2 MN1 MPL MSH6 MTOR MTR MTRR MUC1 MUTYH MYCL MYH11 MYH9 NBN NCOA1 NCOA2 NCOA4 NF1 NF2 NFKB1 NFKB2 NIN NKX2-1 NLRP1 NOTCH1 NOTCH2 NOTCH4 NSD1 NSD2 NTRK1 NTRK3 NUMA1 NUP214 NUP98 PAK3 PARP1 PAX3 PAX5 PAX7 PAX8 PBRM1 PBX1 PDE4DIP PDGFB PDGFRA PDGFRB PER1 PGAP3 PHOX2B PIK3C2B PIK3CA PIK3CD PIK3CG PIK3R1 PIK3R2 PKHD1 PLAG1 PLCG1 PLEKHG5 PML PMS1 PMS2 POT1 PRDM1 PRKDC PTCH1 PTEN PTGS2 PTPN11 PTPRD PTPRT RAD50 RALGDS RARA RB1 RECQL4 REL RET RNASEL RNF213 ROS1 RPS6KA2 RRM1 RUNX1 RUNX1T1 SDHA SDHB SETD2 SF3B1 SGK1 SMAD4 SMARCA4 SMARCB1 SMO SOCS1 SOX11 SOX2 SRC SSX1 STK11 STK36 SUFU SYK SYNE1 TAF1 TAF1L TAL1 TCF12 TCF3 TCF7L1 TCF7L2 TET1 TFE3 TGM7 THBS1 TIMP3 TLR4 TLX1 TNFAIP3 TNFRSF14 TNK2 TP53 TPR TRIM24 TRIM33 TRIP11 TRRAP TSC1 TSC2 TSHR UBR5 USP9X VHL WRN WT1 XPA XPC XPO1 ZNF384 ZNF521
Column: pone.0106862.s004.xls-PDX-LX109-Gene_ID
Caption: set of variant calls for each sample is included as an excel spreadsheet in **File S1**  Unfiltered variant calls across all samples. (XLS)  Click here for additional data file

Genes (320): ABL1 ABL2 ACVR2A ADAMTS20 ADGRA2 ADGRB3 ADGRL3 AFF1 AFF3 AKAP9 AKT1 AKT2 AKT3 ALK APC AR ARID1A ARID2 ARNT ASXL1 ATF1 ATM ATR ATRX AURKA AURKB AXL BCL10 BCL11A BCL11B BCL2 BCL2L2 BCL6 BCL9 BCR BIRC2 BIRC3 BIRC5 BLM BLNK BRAF BRD3 BRIP1 BTK BUB1B CARD11 CBL CCND1 CCND2 CCNE1 CD79B CDC73 CDH1 CDH11 CDH2 CDH20 CDH5 CDK12 CDK6 CDK8 CDKN2A CHEK1 CHEK2 CIC CILK1 CMPK1 COL1A1 CRBN CREBBP CSF1R CSMD3 CTNNA1 CYP2C19 CYP2D6 DAXX DCC DDB2 DDIT3 DDR2 DEK DICER1 DNMT3A DPYD DST EGFR EML4 EP300 EP400 EPHA3 EPHA7 EPHB1 EPHB4 EPHB6 ERBB2 ERBB3 ERBB4 ERCC2 ERCC3 ERCC4 ERCC5 ERG ESR1 ETS1 ETV1 ETV4 EXT1 EXT2 FANCA FANCD2 FANCG FBXW7 FGFR2 FGFR3 FGFR4 FH FLCN FLI1 FLT1 FLT3 FLT4 FN1 FOXP1 FOXP4 GATA2 GATA3 GNA11 GNAS GRM8 GUCY1A2 HCAR1 HIF1A HLF HNF1A HOOK3 HRAS HSP90AA1 HSP90AB1 IDH1 IDH2 IGF1R IGF2R IKBKB IKBKE IKZF1 IL21R IL6ST IL7R ING4 IRS2 ITGA10 ITGA9 ITGB2 ITGB3 JAK1 JAK2 JAK3 KAT6A KAT6B KDR KIT KMT2A KMT2C KNL1 KRAS LAMP1 LCK LIFR LPP LRP1B LTK MAF MAGI1 MALT1 MAML2 MAP2K2 MAP3K7 MAPK8 MARK1 MARK4 MBD1 MCL1 MDM2 MDM4 MEN1 MET MITF MLH1 MLLT10 MMP2 MN1 MRE11 MSH6 MTOR MTR MTRR MUTYH MYCL MYCN MYH11 MYH9 NBN NCOA1 NCOA2 NCOA4 NF1 NFKB1 NFKB2 NIN NLRP1 NOTCH1 NOTCH2 NOTCH4 NSD1 NSD2 NTRK1 NTRK3 NUMA1 NUP214 NUP98 PAK3 PARP1 PAX3 PAX5 PAX7 PAX8 PBRM1 PBX1 PDE4DIP PDGFRA PDGFRB PER1 PIK3C2B PIK3CA PIK3CD PIK3CG PIK3R1 PIK3R2 PIM1 PKHD1 PLCG1 PLEKHG5 PML PMS1 PMS2 POT1 POU5F1 PPP2R1A PRDM1 PRKDC PSIP1 PTCH1 PTGS2 PTPN11 PTPRD PTPRT RAD50 RALGDS RB1 RECQL4 REL RET RNASEL RNF213 ROS1 RPS6KA2 RRM1 RUNX1 SAMD9 SDHA SDHB SETD2 SF3B1 SGK1 SMAD2 SMARCA4 SMARCB1 SMO SRC SSX1 STK11 STK36 SUFU SYK SYNE1 TAF1 TAF1L TAL1 TCF12 TCF3 TCF7L1 TCL1A TET1 TET2 TFE3 TGM7 THBS1 TIMP3 TNFAIP3 TNFRSF14 TNK2 TP53 TPR TRIM24 TRIM33 TRIP11 TRRAP TSC1 TSC2 TSHR UBR5 USP9X WAS WRN WT1 XPA XPC XPO1 XRCC2 ZNF384 ZNF521
Column: pone.0106862.s004.xls-LX110-Gene_ID
Caption: set of variant calls for each sample is included as an excel spreadsheet in **File S1**  Unfiltered variant calls across all samples. (XLS)  Click here for additional data file

Genes (306): ABL1 ABL2 ACVR2A ADAMTS20 ADGRA2 ADGRB3 ADGRL3 AFF1 AFF3 AKAP9 AKT1 AKT2 AKT3 ALK APC AR ARNT ASXL1 ATF1 ATM ATR ATRX AURKA AURKB AXL BCL10 BCL11A BCL11B BCL2 BCL2L2 BCL3 BCL6 BCL9 BCR BIRC2 BIRC3 BIRC5 BLM BLNK BRAF BRD3 BRIP1 BTK BUB1B CARD11 CBL CCND1 CCND2 CCNE1 CD79B CDH1 CDH11 CDH2 CDH20 CDH5 CDK12 CDK6 CDKN2A CHEK1 CHEK2 CIC CILK1 CMPK1 COL1A1 CRBN CREBBP CRTC1 CSF1R CSMD3 CTNNA1 CYP2D6 DAXX DCC DDB2 DDIT3 DDR2 DEK DICER1 DNMT3A DPYD DST EGFR EML4 EP300 EP400 EPHA7 EPHB1 EPHB4 EPHB6 ERBB2 ERBB3 ERBB4 ERCC2 ERCC3 ERCC4 ERCC5 ERG ESR1 ETS1 ETV1 ETV4 EXT1 EXT2 EZH2 FANCA FANCD2 FANCG FGFR2 FGFR3 FGFR4 FH FLCN FLI1 FLT1 FLT3 FLT4 FN1 FOXP1 FOXP4 GATA2 GATA3 GDNF GNA11 GNAS GRM8 GUCY1A2 HCAR1 HIF1A HNF1A HOOK3 HRAS HSP90AA1 HSP90AB1 IDH2 IGF1R IGF2R IKBKB IKBKE IKZF1 IL21R IL6ST IL7R ING4 IRS2 ITGA10 ITGA9 ITGB2 ITGB3 JAK2 JAK3 KAT6A KAT6B KDM6A KDR KIT KMT2C KNL1 KRAS LAMP1 LIFR LPP LRP1B LTK MAF MAGI1 MALT1 MAML2 MAP2K2 MAP3K7 MAPK1 MAPK8 MARK1 MARK4 MBD1 MDM4 MEN1 MET MLH1 MLLT10 MMP2 MRE11 MSH2 MSH6 MTOR MTR MTRR MUTYH MYCL MYH11 MYH9 NBN NCOA1 NCOA2 NCOA4 NF1 NF2 NFKB1 NFKB2 NIN NOTCH1 NOTCH2 NOTCH4 NSD1 NTRK1 NTRK3 NUMA1 NUP214 NUP98 PAK3 PARP1 PAX3 PAX5 PAX7 PAX8 PBRM1 PBX1 PDE4DIP PDGFB PDGFRA PDGFRB PER1 PIK3C2B PIK3CA PIK3CD PIK3CG PIK3R1 PIK3R2 PIM1 PKHD1 PLCG1 PLEKHG5 PML PMS2 POT1 POU5F1 PPP2R1A PRDM1 PRKDC PTCH1 PTGS2 PTPRD PTPRT RAD50 RAF1 RALGDS RB1 RECQL4 REL RET RNASEL RNF213 ROS1 RPS6KA2 RRM1 RUNX1 SDHA SDHB SDHC SETD2 SF3B1 SGK1 SMAD2 SMARCA4 SMARCB1 SMO SRC SSX1 STK11 STK36 SUFU SYK SYNE1 TAF1 TAF1L TAL1 TCF12 TCF3 TCF7L1 TCL1A TET1 TET2 TFE3 TGM7 THBS1 TIMP3 TNFAIP3 TNFRSF14 TNK2 TP53 TPR TRIM24 TRIM33 TRIP11 TRRAP TSC1 TSC2 TSHR UBR5 USP9X WRN WT1 XPA XPC XPO1 ZNF384 ZNF521
Column: pone.0106862.s004.xls-PDX-LX110-Gene_ID
Caption: set of variant calls for each sample is included as an excel spreadsheet in **File S1**  Unfiltered variant calls across all samples. (XLS)  Click here for additional data file

Genes (311): ABL1 ABL2 ADAMTS20 ADGRA2 ADGRB3 ADGRL3 AFF1 AFF3 AKAP9 AKT1 AKT2 ALK AMER1 APC AR ARID1A ARID2 ARNT ASXL1 ATF1 ATM ATR ATRX AURKA AURKB AXL BCL10 BCL11A BCL2 BCL2L2 BCL3 BCL6 BCL9 BCR BIRC2 BIRC3 BIRC5 BLM BLNK BRD3 BRIP1 BTK BUB1B CARD11 CBL CCND1 CCND2 CD79B CDH1 CDH11 CDH2 CDH20 CDH5 CDK12 CDK4 CDK6 CDKN2A CHEK1 CIC CILK1 CMPK1 COL1A1 CRBN CREBBP CRKL CRTC1 CSF1R CSMD3 CTNNA1 CYP2C19 CYP2D6 DAXX DCC DDB2 DDR2 DEK DICER1 DNMT3A DPYD DST EGFR EML4 EP300 EP400 EPHA3 EPHA7 EPHB1 EPHB4 EPHB6 ERBB2 ERBB3 ERBB4 ERCC2 ERCC3 ERCC4 ERCC5 ERG ESR1 ETS1 ETV1 EXT1 EXT2 EZH2 FANCA FANCD2 FANCF FANCG FAS FGFR2 FGFR3 FGFR4 FH FLCN FLT1 FLT3 FLT4 FN1 FOXP1 FOXP4 GATA2 GNAS GRM8 GUCY1A2 HIF1A HLF HNF1A HOOK3 HRAS HSP90AA1 HSP90AB1 IDH1 IDH2 IGF1R IGF2R IKBKB IKBKE IKZF1 IL2 IL6ST IL7R ING4 IRS2 ITGA10 ITGA9 ITGB2 ITGB3 JAK1 JAK2 JAK3 KAT6A KAT6B KDM6A KDR KEAP1 KIT KMT2C KNL1 KRAS LAMP1 LIFR LPP LRP1B LTF LTK MAF MAGEA1 MAGI1 MALT1 MAML2 MAP2K2 MAP3K7 MAPK1 MAPK8 MARK1 MARK4 MBD1 MDM2 MDM4 MEN1 MLH1 MLLT10 MMP2 MN1 MSH6 MTOR MTR MTRR MUC1 MUTYH MYC MYCL MYH11 MYH9 NBN NCOA1 NCOA2 NCOA4 NF1 NFKB1 NFKB2 NIN NLRP1 NOTCH1 NOTCH2 NOTCH4 NSD1 NTRK1 NTRK3 NUMA1 NUP214 NUP98 PAK3 PARP1 PAX3 PAX5 PAX7 PAX8 PBRM1 PBX1 PDE4DIP PDGFB PDGFRA PDGFRB PER1 PGAP3 PIK3C2B PIK3CA PIK3CB PIK3CD PIK3CG PIK3R1 PIK3R2 PKHD1 PLCG1 PLEKHG5 PML PMS2 POT1 POU5F1 PRDM1 PRKAR1A PRKDC PSIP1 PTCH1 PTPRD PTPRT RAD50 RAF1 RALGDS RB1 RECQL4 REL RET RNASEL RNF213 ROS1 RPS6KA2 RRM1 RUNX1 SDHA SDHB SETD2 SF3B1 SGK1 SMAD2 SMARCA4 SMARCB1 SMO SOCS1 SRC SSX1 STK11 STK36 SUFU SYK SYNE1 TAF1 TAF1L TAL1 TBX22 TCF12 TCF3 TCF7L1 TCF7L2 TCL1A TET1 TET2 TFE3 TGFBR2 TGM7 THBS1 TNFAIP3 TNFRSF14 TNK2 TP53 TPR TRIM24 TRIM33 TRIP11 TRRAP TSC1 TSHR UBR5 WRN WT1 XPA XPC XPO1 XRCC2 ZNF384 ZNF521
Column: pone.0106862.s004.xls-LX111-Gene_ID
Caption: set of variant calls for each sample is included as an excel spreadsheet in **File S1**  Unfiltered variant calls across all samples. (XLS)  Click here for additional data file

Genes (320): ABL1 ABL2 ACVR2A ADAMTS20 ADGRA2 ADGRB3 ADGRL3 AFF1 AFF3 AKAP9 AKT1 AKT2 ALK APC AR ARID1A ARID2 ASXL1 ATF1 ATM ATR ATRX AURKA AURKB AXL BCL10 BCL11A BCL11B BCL2 BCL2L1 BCL2L2 BCL3 BCL6 BCL9 BCR BIRC2 BIRC3 BIRC5 BLM BLNK BRAF BRD3 BRIP1 BTK CARD11 CBL CCND1 CCND2 CD79B CDH1 CDH11 CDH2 CDH20 CDK12 CDK4 CDK6 CDKN2A CDKN2C CEBPA CHEK1 CIC CILK1 CMPK1 COL1A1 CRBN CREB1 CREBBP CRTC1 CSF1R CSMD3 CTNNA1 CTNNB1 CYP2C19 CYP2D6 DAXX DCC DDB2 DDR2 DEK DICER1 DNMT3A DPYD DST EGFR EML4 EP300 EP400 EPHA3 EPHA7 EPHB1 EPHB4 EPHB6 ERBB2 ERBB3 ERBB4 ERCC1 ERCC2 ERCC3 ERCC4 ERCC5 ERG ESR1 ETS1 ETV1 EXT1 EXT2 EZH2 FANCA FANCD2 FANCF FANCG FAS FGFR1 FGFR2 FGFR3 FGFR4 FLCN FLI1 FLT1 FLT3 FLT4 FN1 FOXL2 FOXP1 FOXP4 GATA2 GATA3 GDNF GNAS GRM8 GUCY1A2 HIF1A HNF1A HOOK3 HRAS HSP90AA1 HSP90AB1 IDH1 IDH2 IGF1R IGF2R IKBKB IKBKE IKZF1 IL2 IL6ST IL7R ING4 IRS2 ITGA10 ITGA9 ITGB2 ITGB3 JAK1 JAK2 JAK3 KAT6A KAT6B KDM6A KDR KIT KMT2C KNL1 KRAS LAMP1 LIFR LPP LRP1B LTF MAF MAFB MAGEA1 MAGI1 MALT1 MAML2 MAP2K2 MAP3K7 MAPK1 MAPK8 MARK1 MARK4 MBD1 MDM2 MDM4 MEN1 MLH1 MLLT10 MMP2 MN1 MRE11 MSH2 MSH6 MTOR MTR MTRR MUC1 MUTYH MYC MYCL MYH11 MYH9 NBN NCOA1 NCOA2 NCOA4 NF1 NF2 NFKB1 NFKB2 NIN NKX2-1 NLRP1 NOTCH1 NOTCH2 NOTCH4 NSD1 NTRK1 NTRK3 NUMA1 NUP214 NUP98 PAK3 PARP1 PAX3 PAX5 PAX7 PAX8 PBRM1 PBX1 PDE4DIP PDGFB PDGFRA PDGFRB PER1 PGAP3 PHOX2B PIK3C2B PIK3CA PIK3CB PIK3CD PIK3CG PIK3R1 PIK3R2 PKHD1 PLAG1 PLCG1 PLEKHG5 PML PMS2 POT1 POU5F1 PRDM1 PRKAR1A PRKDC PTCH1 PTEN PTPRD PTPRT RAD50 RALGDS RB1 RECQL4 RET RNASEL RNF213 ROS1 RPS6KA2 RRM1 RUNX1 SDHA SDHB SETD2 SF3B1 SGK1 SMARCA4 SMARCB1 SMO SOCS1 SOX2 SRC STK11 STK36 SUFU SYK SYNE1 TAF1 TAF1L TAL1 TCF12 TCF3 TCF7L1 TCF7L2 TCL1A TET1 TET2 TGFBR2 TGM7 THBS1 TLX1 TNFAIP3 TNFRSF14 TNK2 TP53 TPR TRIM24 TRIM33 TRIP11 TRRAP TSC1 TSHR UBR5 USP9X WRN WT1 XPA XPC XPO1 XRCC2 ZNF384 ZNF521
Column: pone.0106862.s004.xls-PDX-L111-Gene_ID
Caption: set of variant calls for each sample is included as an excel spreadsheet in **File S1**  Unfiltered variant calls across all samples. (XLS)  Click here for additional data file

Paper: PMC4156408 (part 2 of 2)
